Paper: PMC7972245
Source: Rummagene, which extracts columns of genes from supplementary tables. Genes are given as human symbols even where the study used another organism, and not in the table's order.

Column: 13046_2021_1896_MOESM2_ESM.docx-0-Antibody
Caption: (Millipore, MA, USA). The antibodies used in this study are listed in Supplementary Table **S2**  Additional file 2 Table S2. Antibodies used in this study
Genes (11): CD44, ONECUT2, GAPDH, HMGA2, AURKA, E2F1, HNRNPL, RNF207, CCNE1, TK1, HNRNPK
